Gene lists read by software from the paper's tables and supplementary files (Rummagene). Names were converted to human gene symbols, whatever the organism studied; row order is not kept.

Genes (2180): CWF19L2, ATAD2B, FRAT2, FOSL2, STRA6, IFT172, NPY, TSGA10, SLC2A4RG, IFNB1, SAPCD2, SCYL1, ATP5F1B, MUSTN1, MTNR1B, ATRIP, CD164L2, ZWILCH, ZNF775, RASIP1, BRMS1, ANKZF1, RBM12B, TCTA, ZNF410, PLN, INKA1, ADAM11, ZFPL1, RANGAP1, CALHM2, KLC2, SIGIRR, G6PC3, HIVEP2, ITIH4, MT1X, CLEC3B, CAMK2G, LCN10, APH1B, ABCB8, PRRX1, PAQR7, NAGS, PLEKHA4, PLAUR, CHURC1, CFAP97D1, NCF1, SH2B3, DGKI, REEP5, MEGF11, UBE2D3, C19orf38, RELA, NDST2, WSCD2, BDNF, STIMATE, KIAA0753, RHOD, USP19, PNPLA2, DNAJC4, PNISR, ZNF513, MEF2B, ZBTB46, COG4, DDX19A, C11orf86, SERPING1, TUBA4A, RASSF1, XPO5, COL17A1, FREM1, WBP1L, MST1R, OPCML, QTRT1, IFNA2, AK8, TBX6, TMEM67, VEGFA, DALRD3, PYCR3, MSANTD1, BORCS8-MEF2B, EFCAB13, MARS2, TENM2, SLIT1, RNF123, CFL1, ZNF112, ZNF506, CDK5R2, ARHGEF7, TMUB1, EXOSC1, HCAR2, PRSS57, PIK3R6, RTN4RL1, FTO, CCNC, TEX12, INA, JMJD7, PDE4A, KANSL1, RIPOR2, PSMC3IP, TMEM106A, STN1, HMGB4, TRNP1, COXFA4L2, GRB10, UBE2G2, RTN4RL2, FBXL19, GSDMD, TCP11, PPP1R3B, ZNF512B, IFNA5, SPACA9, UPF1, EFS, KCTD13, PACS1, INPP5A, ASB16, PPP1R42, COL18A1, KLHDC3, PLCB2, CIRSR, KIF18B, PTBP2, TXNL4B, ASGR2, CREB3L1, TMEM222, PTPRD, TAF5, MAJIN, RTF1, SNX33, CRY2, SIGLEC7, PRG3, GOSR2, FADS1, HNRNPA2B1, SNX17, CDHR4, TMEM106B, DOK7, ZNF445, GJC1, MTRFR, CADM2, TMEM176B, SMCO1, CDIPT, CUEDC2, LRRC43, DCTPP1, P4HTM, SAMD10, FEN1, GAL3ST3, DUSP3, SPOCK1, C8G, MBD6, SAXO4, FADS2, FUT7, SLC22A7, ELN, WNK4, SHTN1, PIGV, ITGB2, TUBA4B, KCNJ1, WASHC4, UBE2L6, TMEM60, TRIM74, COA5, MAP4K2, GALNT16, RSRC2, PHF2, ETFB, TENT5B, POLR2L, RNF40, SLC9B2, HINT3, SMCO4, LRRC26, PINX1, TPD52L2, NR2C2AP, NPR1, TRMT11, APC, CRACR2B, SLC25A20, LRGUK, RSPH9, KIAA0586, UBXN11, PHACTR2, COL24A1, OXR1, BEND5, TSPAN3, FNDC5, TMEM89, AUNIP, TP53AIP1, RNF19B, RPGRIP1L, KLHL3, CLIP2, ATXN7L2, PREB, SCUBE3, CPN1, UBL7, AMIGO1, PSMD9, PPP6R3, STX1A, CDC42EP2, KIF3B, FUT8, APEH, GCA, TNFRSF6B, YIF1A, SPTBN2, GAL, INHBC, PRSS36, CEP55, LIMK1, CTSF, CELSR3, NCAN, IL34, FBXW5, MAZ, STAT6, PLCB3, TRAIP, ATG9B, NOP14, SLC5A11, DRD3, TEX29, SLC9A1, CLIP1, SUGP1, RAD51B, HYAL1, TAC3, STAG1, AMPD2, SEC16A, GTF2IRD1, KEAP1, HYAL2, CRLF3, MT4, ZNF664, CDC23, KNTC1, CCDC34, AS3MT, SPDYE12, TANK, MST1, PAK6, ITGAD, NAB2, SELENOH, LCTL, FZD2, WASF2, UBTD1, LRP5, TREX1, PRKAR2A, VKORC1, PAPPA, ZNHIT2, WNT8A, TIMM9, RNF180, FOXP1, SLC39A8, MARCHF1, CRTC2, HSPE1-MOB4, TSGA10IP, CFAP251, CSDC2, MORN3, ABCB9, EVX1, SNX10, PHLDB3, SAC3D1, CPNE2, MROH9, TRMT61B, FUT2, NHLH1, CASQ1, GATAD2A, MAMSTR, KLHL26, DNAH10, DCAF8, RSBN1L, SLC25A45, ERAP1, RNF168, CLDND2, RASGRP2, NRXN2, DRAP1, KCNJ13, PSRC1, CNNM2, PCMTD2, PITPNM2, PROCR, RBMS1, MANBA, VPS33A, RUNDC3A, ENTPD2, GTF2I, STIP1, COL7A1, PSIP1, PTGES3L-AARSD1, RBM26, ANKRD63, CA12, TRDN, RHOF, CCT2, CHRNB2, CA11, CRACDL, TMPRSS5, CENPW, UNC50, C20orf203, TOP1MT, ADAR, MAP4, ZDHHC3, NPC2, RBM6, PRG2, LCN8, MT1A, ABCF2-H2BK1, METTL1, SF3B6, NFIB, IMMP2L, ZFP30, SDHD, MPV17, ANKK1, SPATA19, WDR87, RBP4, DISP2, CHST10, TMEM115, ACTR10, LRRC10B, KLHDC8B, EPAS1, RETREG3, DPYSL5, DDIT3, NEGR1, WNT10A, OGFOD1, SEPTIN1, BCL7C, MEOX1, TTC39A, SLC25A22, ANP32B, ARL2, EMILIN1, SATB1, ZNF569, TMEM266, RFXANK, LYSET, PPP3CA, WDR53, HOXA11, WNT6, TBC1D8, EFTUD2, NICN1, PPP1R3E, TMEM59L, FZD9, SLC68A1, MLXIPL, TLCD3B, MAP3K11, ATP6V0A1, TPCN2, GCG, ATP6V0A2, VSIG10L, SOX4, ZKSCAN7, CIBAR1, PIP4K2C, REPIN1, RABEPK, SULT2B1, SEMA3F, STAB1, MBD5, RAB8B, SEZ6L2, ADD1, AP1M2, ZG16, LRP1, BOLL, DCC, PSME3, APPL2, PRSS8, CCDC9, AADAT, SLC39A14, HOXA5, TMEM205, HTR3A, GDF15, CACNA2D2, TMED10, ADGRD2, BUD23, RCC1L, GALNT12, SRF, GDF1, QSOX2, TMEM161A, CTF1, LYPLAL1, CYREN, ZNF829, ARHGAP17, GORAB, PPP1R3A, RDH16, ATRAID, EHHADH, METTL15, DEUP1, ZNF683, CD68, ALKBH8, TRPC4AP, HAPLN4, KLHL9, GLT8D1, ZNF536, AGBL5, RUNDC1, ZDHHC5, SLC29A2, CPA6, AUTS2, AGAP2, VPS25, RBBP6, ANKRD2, AQP10, KCNK4, LRRC55, DIS3L, GFAP, RHPN1, MLX, GTF3C2, CCDC92, SYVN1, CGREF1, URI1, HSD3B7, HHEX, ACO2, WWP2, CHUK, ABHD14B, SMIM45, LINGO1, DPP3, HTT, LRRC53, PAFAH1B1, GNAO1, ELFN1, ZNF541, ZNF790, TUBG2, ELAVL4, C17orf58, KCNH4, CAMP, IGLON5, ZMYND10, CTNNA1, SELENON, HELZ2, ANAPC2, PHF5A, IL31, RPS6KL1, HCAR3, CACNG4, PLA2R1, PARP3, SAT2, TJAP1, TDP2, DNAJB2, CYB5B, AOC2, GSS, UBR2, PHC2, SEMA3G, CLDN3, PDIK1L, KIF20A, TDRD15, HTR1A, DMTN, LRRC46, ETV4, SIPA1, SCRN3, OST4, BAZ2A, UQCRC1, IFIH1, NAPRT, ARL6IP4, YPEL4, CFAP141, PRSS51, ZNF607, IQCN, COASY, UBE2E3, PTGR2, KCNK5, PTN, CD302, LRFN4, HSD17B6, CCDC71, MYL11, TBL2, TMED1, PINLYP, PRDM9, ZDHHC16, PPP2R5D, HPCA, EFR3B, CARM1, ZNF235, KLC4, SHISA4, STH, RHOBTB1, HGFAC, SLC35G5, FASTK, ATP23, TEAD3, PLA2G4B, EXD1, CCDC87, PSTPIP1, ZNF48, NSF, NISCH, COL5A3, RAB1B, CNOT12, FLT4, LCN15, IFNA17, EIF4H, RNF11, GSAP, UBE2Q2, GAPVD1, RSPO3, CUL7, PLEKHH3, PSMC6, GCKR, IGSF9B, TM7SF2, TBX21, TMEM176A, ALAS1, IP6K2, ORAI3, C1orf53, LTBP2, MGA, CD2BP2, RCE1, MAP3K6, PMFBP1, ELP6, VANGL2, AFF3, NOS3, ENTR1, ZNF540, PCDH17, DNAJC5G, CDC42BPG, GDPD3, WDPCP, KRTCAP3, LSM12, EIF2S2, LSAMP, ZNF585B, GPIHBP1, ZNF875, TM6SF2, BICRA, INO80E, SHISAL2B, HERPUD1, ROBO1, GNPNAT1, STIMATE-MUSTN1, IHO1, MAP1S, MEI1, FAM120AOS, ABCA2, SNX8, ZBTB39, PDCL3, PGPEP1, IQCF5, LONRF2, PITPNC1, ZNF696, ZNF573, CLEC18C, EMCN, MYOT, DLG4, ZNF197, DPP4, NPTX1, WNT3, CCDC85B, CISD2, CENPA, DBP, FNDC4, RCN2, EFEMP2, SLC4A2, GPATCH8, DENND1A, CES5A, RFLNA, ZAP70, RASAL2, LHFPL3, HIC1, PANK1, PPY, LIN7C, BCL2L2-PABPN1, ATP5MK, POFUT4, CEP85, PLXNA4, OTUB1, NUP93, ITIH3, XKR6, CETP, SPPL2C, TALDO1, RILPL1, CSPG4, CENPO, CWC27, DNPH1, TGM4, C6orf62, MTSS2, TMEM214, PTGES3, FSTL3, TPM3, WDTC1, CREB3L4, STAC3, HERC1, NUDC, MRM2, SUFU, SACK1E, EXOSC6, NUDT21, NUSAP1, CASTOR2, SLAMF6, BBC3, TMEM210, ERLIN1, MAN1B1, C17orf113, IMP3, MAML3, TOP6BL, CLDN25, MRPL11, AZIN2, ARID1A, MPHOSPH9, CDC25A, CCDC43, AP5S1, KAT2A, PDZRN4, TIPIN, KPTN, NTM, KCNH2, BLK, DHX30, SRPK2, C11orf24, SPATA32, ICAM5, EXOC6, RFTN2, ORAI1, ITGAX, ARMC12, SYT7, HIP1, NEK9, PTK6, EXOSC7, ZDHHC18, KCNG2, RPEL1, NPC1, SLC38A3, UNC13A, TMEM116, HEMGN, AHDC1, ABHD16B, MFHAS1, RRP7A, LAMA3, IGF2BP2, SLC35D4, TDRD10, SREBF2, CYP27B1, AREL1, NPDC1, BATF2, ZNF318, ZDHHC21, NHSL3, CTSW, PSMD12, HYAL3, POC1B-GALNT4, MAP3K14, SCIN, INAFM1, SELENOK, SNRNP35, BRD8, NDUFAF3, IFNA14, SEC16B, SLC30A3, ITGB6, TBC1D10B, KDF1, HECW2, CYB561D2, UCKL1, CEP85L, BTBD7, NEK6, HSD17B14, FAM219B, RNF135, AMT, MAGI2, CATSPER4, MT1B, HSPB9, ZNF383, LRRC10, KDM2B, ADARB1, HTR3B, ZNF341, FCHO1, MRGPRF, DPYD, ABHD14A, C3orf62, STAT5B, NCOA6, CLDN23, PRDX5, NFKB1, USP3, THSD7A, GPX2, SREK1IP1, NCKIPSD, BBS2, WDR91, ETFA, UGGT2, TMEM54, VWDE, CYP17A1, MSRA, FRMD8, ZZZ3, PPP6C, HOXA3, CD33, SHISA8, FREY1, ABCB6, NLGN1, JUND, FANCE, TCF20, RPH3A, PRMT2IP, RP1L1, RAB3D, JMJD7-PLA2G4B, HSPE1, ATXN7L3, IFNA1, ITPK1, MYBPHL, LACTB, ZNF486, IFI35, CD248, CLIC3, PRRT2, HIRIP3, HSPA9, DLST, PHGR1, HIGD1B, NEK4, CORO1A, POM121C, RNASEH2C, ZBED3, CHAC1, POMC, NCK1, PLCD3, INTS3, CTNND1, NEMP1, AOC1, ZNF589, SPDYE17, ANKRD44, PPP1R14B, FFAR4, LTK, ZNF253, CDH9, BBX, ASIC3, RBMS2, IFI44L, CDC25C, MEIS3, ZNF771, STK17B, DRD2, SPTBN5, IMPDH2, TSLIG1, DCAKD, GOLGA6D, LIM2, GPR61, PAFAH2, POLR1C, HSPA12A, COQ10B, RPL29, NOL11, SETD1A, YARS1, ASF1A, FKBP5, MARCHF9, SETD1B, ZNF793, HAX1, RARRES2, CNPPD1, RPP25, AGPAT2, GPHA2, CHD7, SART1, PROX2, PPCDC, TMEM101, MAPRE3, IVD, RHOA, CFAP65, PRIMA1, HOXA4, CNTD1, PTGES3L, AJUBA, COMP, NCAM1, GPATCH3, ABHD11, TMED2, MCC, ACTN1, ESRRA, COX8C, IFNA13, RALY, FNDC11, PEA15, ARID5B, TRPS1, ABCC10, SPDYE5, SBNO1, BEST3, OIP5, C3orf70, SRCAP, CHPF2, GTF2IRD2B, TM9SF4, NUDT22, ZNF385C, MAX, HEXIM1, HIP1R, VPS26C, PRKCD, MYOF, DNMT3A, ACSS2, ZNF76, AGBL4, VEGFB, ZNF428, TMUB2, PLB1, DDX19B, ARFGEF1, TCF23, SLAIN1, SPCS1, MEA1, NT5C2, LY6H, UNC79, TSSK1B, SFN, KXD1, SNX32, ASIC2, NME6, EHD1, CHP1, TGFBRAP1, PCYT1A, STX4, TBKBP1, OR5AK2, BCL7A, ANKRD29, NALF1, CHID1, FBRS, LIME1, DAPK2, EZH1, PBX4, CNKSR1, INHBE, HSPA5, CATSPERZ, ATG4D, SLC35C1, NT5DC2, QRICH1, GABBR2, DDX49, RFC2, EFNB2, RAB3IP, CDK4, EDF1, CHDH, PHF23, MAPKAPK5, PCNX3, CWF19L1, CARD19, CYP7B1, LEPROT, AMZ2, GMEB2, TTBK1, FDX2, ARL4D, PPM1G, ASIP, RBM5, MMP24OS, ITIH1, SNAPC5, CCDC171, FAM187A, ARL3, DCTN2, MACROD1, RIOK3, WDR64, FIMP1, VTI1A, SNUPN, TMEM140, PRSS53, BANF1, CCDC32, PPDPF, TWF2, CCN1, HELZ, COPA, SLC35F4, ZFAND2B, STK16, LCNL1, CCDC146, RPAP1, HMGN2, SLC30A10, AGPAT4, STMN1, HOMEZ, DPF2, ATP8B2, DOCK6, DNAJC3, ZFP41, KHK, DHX58, HOXA13, SOST, CHML, FUS, NXPH4, RBM4, PHKG2, MYO1A, TRIM8, SPINK8, MAN2C1, HMG20A, YPEL3, FBXL22, ZNF747, MMAA, SLC25A42, CHN1, KIF18A, FTH1, G6PC1, CES1, CHMP3, ARGLU1, ZNF768, TUBG1, HOXA9, KIAA1217, VPS51, PHF21A, ZNF512, FRAT1, TMEM258, YTHDC2, CCDC62, INO80, MFSD2B, ACAD10, PTPN3, SIGLEC10, PYGM, TMEM141, MAVS, LMO4, TBR1, STX1B, ZNF785, SLC39A10, MEN1, EHD2, CATSPERH, CADM4, BBS1, HROB, STMN3, TEX35, UBXN7, CERS1, CRTC1, MTRF1L, S100PBP, FAM110D, ISL2, TKT, RMC1, HCRT, XRCC6, DZIP1, BHLHE22, YJEFN3, TSPAN16, CELSR2, ZNF14, CALN1, CIB4, CUL9, ZNF362, ARHGAP9, LCN6, L3MBTL4, EEF1D, SPTB, MT1G, FER, FBXO45, CD52, TRIM32, ACTR1A, ZNF568, GSTM2, OVCA2, CSPP1, ST3GAL2, GIGYF2, NTN5, LAMB2, IL17RB, UBXN2A, CTAGE1, B4GAT1, TRIM14, VPS37B, ZNF593, HECTD4, SEPHS2, UBTF, PPP1CB, PCCB, TMEM270, PANO1, CNTNAP1, MTFR1L, SFR1, RPL27, TRMT112, CDC42EP3, FAP, NFAM1, TRIM54, SIPA1L3, IRX3, PURG, GPX1, REV1, MUS81, DHX38, PIK3R1, LGR4, ACTR3C, TRIM50, MRPL35, ASPHD1, FGF22, TEF, TOPAZ1, CBX4, ZSCAN20, TMEM42, INPP4A, CBX8, ANKS6, IPO9, STYX, BEST1, BABAM2, TMEM26, SLC43A3, AKTIP, PEAK1, PSMB7, BPTF, ARFRP1, FADS3, ALDH2, SCAPER, BAZ1B, ETF1, BRAP, RAMP2, PELI3, GPR45, TRIM62, CLEC20A, TRIM63, GLB1L, P2RX3, ZNF571, RAB5C, TRAT1, PARD3, DUSP7, TMA7, SLC43A1, MLH3, RPS27L, PLAGL2, COA3, ERICH3, CDKN2D, FIBP, ATL2, RPL18, CAST, TRPT1, IRGQ, COX5A, CMIP, DEF6, MDFIC, TESMIN, CFAP119, MT1E, ITGAL, FKBP2, MYH15, CIP2A, CCDC121, HCK, SF3B1, MPP3, ACVR2A, RAB3IL1, VPS37D, PCGF6, ISLR, R3HDM2, TIGD3, POC1B, USP33, MCM9, SLC22A17, CAVIN1, SEMA3B, C8orf74, SPDYA, HPR, CLRN1, RAB13, MAN1C1, C5AR1, DAG1, MFSD6L, IFNA8, NFE2L3, CTDP1, TEFM, LHX2, PDPR, SAE1, F11R, NBR1, HOMER3, USP4, ERAP2, C1orf232, HOXA6, ZNF629, CENPB, ACKR5, NR0B2, AK2, NOB1, ITGA2B, DPF3, SYT12, NME5, IFITM3, FAM184A, FPGT-TNNI3K, MRPL33, PC, SORT1, USP28, DNAJC27, RPLP2, PPP2R5B, WIPI1, ANKS1A, SPDYC, ACTR8, ALDOA, SPATA31H1, HYDIN, NCSTN, SALL1, MDGA2, ZBTB20, APLNR, SLC8A2, MT1H, SMG6, RBM14-RBM4, KNL1, HOXA10, AK5, CHD9, MSL2, KIF15, ABHD1, RPS6KA1, GIPC2, DIABLO, SNORC, SIGLECL1, FAM89B, ATP1A4, DHDDS, HOXA1, PSMD14, TNRC6A, CCS, THUMPD3, PTPN12, PKP3, SLC39A1, RPL10L, TCF24, NINJ1, SLK, GSTM1, RIN1, ZNF593OS, NEIL1, NAPA, PLXNB1, SSBP4, ATP13A1, PDP1, PHETA1, SLC35F6, BAHD1, NFAT5, CER1, ABCF2, COBL, CCDC200, TYW1B, MLXIP, UAP1L1, BANK1, SIN3A, CSPG5, ZNF101, FAF1, ARHGAP27, SNU13, WDCP, DAZL, FOSL1, YIPF3, MRPL4, IFRD2, UQCC5, CCR10, PALM, CLP1, PMVK, PRSS55, EXTL1, GRN, KMT5B, CDK2AP1, REEP3, BDH2, CFAP58, BCL11B, MIGA1, IZUMO1, ASTN2, FEV, DYRK1A, B4GALNT4, DBF4B, SLC5A6, KDM3A, KMT2E, ZNF689, ISLR2, TMX2, FERMT3, FCSK, DDAH1, ICAM4, BAZ2B, TMEM200C, PIDD1, SLC26A6, KANK2, CHURC1-FNTB, FXR2, DUSP6, USP45, SF3B2, POLH, BAP1, SLC35G2, SDR9C7, PPP4C, GPN1, REX1BD, MSI2, EIF5B, NOL4L, NSUN5, JMJD1C, MVP, ANGPTL1, GTF2IRD2, PTPN11, SLC9B1, ZGPAT, PHF7, PDE4B, UBA7, GFUS, BAD, ADAP2, JTB, SEPTIN3, ARMC6, ZC2HC1C, RNF103, FBXL17, UBA52, RBM14, SOX7, SLC27A3, TGFB2, ATP2B1, KMO, ZNRD2, FRMD4A, GFRA3, MINDY4B, DTX3, ZCCHC8, AMIGO3, CST6, RBBP4, JAKMIP3, RNF126, GRK4, LDLRAP1, SMARCD3, MUC2, LY75-CD302, LTAP1, POLA2, RPA1, AOC3, TSLIG2, ITPKB, C19orf84, NOTCH1, DLL4, RGS7BP, NKAIN2, GMIP, CTDSP2, C2orf66, LDLR, ELAPOR1, GPC6, NPAS4, TIMM10, ARHGAP19, AJM1, NUDT1, CCDC88B, SMTNL1, ZBTB4, SLC44A2, RABL6, KCNJ5, TRIM73, KRI1, CAMKV, INPP5E, RILPL2, PPM1M, APOB, EIF4E3, C10orf95, STRA8, CRYZ, TXNDC9, SRMS, SF1, AP5B1, TBC1D5, SHMT2, BRPF3, ZNF764, ZNF345, CHMP4B, C20orf204, FAM167A, PRR14, PFKFB4, PRDM13, HOXA2, TPM1, GIMAP5, OSMR, BORCS8, FCN3, PTTG1IP, SRP19, RNF146, ZFHX3, CRB2, SNRK, AHCY, PYY, GGT7, ULK3, FKBP8, PARP1, ACYP1, EEF1AKMT3, FERMT2, CYP27A1, PNPLA1, SARS1, ADCY3, ACY1, DNAJC5, SMOX, SLC75A1, TNNC1, CD300LG, DNM2, COPE, NDUFAF1, SPHK2, AARS1, LCN12, ETS2, ZNF502, ESR2, NPAS2, ACOT13, BRINP1, AGAP3, TMEM219, HPD, PRKAG3, FBXL15, RRP9, NRBP1, TCAIM, PRPF6, COQ3, DYNLRB1, LINC02210-CRHR1, TLR9, C12orf42, DNMT3B, SH3PXD2A, ATAD5, GALNT4, CYP26C1, KIF22, ZNF180, TSPAN4, KCNJ15, FAT3, ENO4, FOCAD, RAB15, PHTF2, GLI4, PDGFRA, TSFM, CNTN5, FUT1, MPP2, YLPM1, DCP2, PSMA3, SUPT7L, PMM1, WIPF1, ZNF570, EXD2, NKG7, ICAM1, LRP1B, AMFR, MRPS18A, SLC4A1, LRRC61, STAT3, PKD2L1, MYL4, ZNF527, CSMD2, HDAC5, GMNN, SGCD, MPDU1, ZFP36L1, LYG1, RNF34, ABHD14A-ACY1, PCSK1, LSMEM2, LAT2, CHST14, SEMA3C, CLEC18A, SHISA5, GSTM5, WNT9B, HSD17B1, MARS1, CYP26A1, ERO1A, SYTL1, HSPD1, EIF2B4, ZW10, RGS19, FAM53C, FAM228B, IFNE, PMPCA, MRPL49, SLC30A2, COMMD4, NLRC5, RPRML, TCF7L2, SCAMP5, HACD4, ARHGEF25, RFT1, ISYNA1, GBX1, POM121, CAPN1, KLHL29, CILP2, TOMM20L, CRHR1, TMEM265, CAD, EHD4, DENR, FAU, ORC4, MT2A, BCL11A, MAD1L1, VAC14, ANGPTL8, ERBB4, KNSTRN, ROBO2, ARSG, CENPE, LHFPL4, TSSK6, EDNRB, RBBP8, DLK2, CCDC134, PHPT1, CBX3, GPR137, RPL4, HNRNPA0, NAALADL1, MGAT4A, ZNF668, TSPAN31, NPRL2, ADRA1D, ATXN2, SYNE2, PYDC1, WDR82, BTBD18, DPH1, HOXA7, EDEM2, PALM2AKAP2, RETNLB, ACADVL, DCAF5, KMT5A, DENND1B, OS9, ZFPM2, TOB2, RETREG2, C1QL1, BCKDK, FLRT1, FHIP2B, ACBD4, UBE2Q1, NMT1, LSM4, TRIM72, CCDC51, WDR6, PEX19, TULP1, SPACA4, PTK7, SMAD1, LMAN1L, OLA1, LRRC73, POU3F3, BSN, FKBP6, SORCS3, MARCHF7, ITPRIP, RNF213, BECN1, SUGP2, PCDH9, OLFM4, PRR30, DYNLT2B, LYG2, RARB, ZNF501, RTEL1, CACNA1D, FKBP1B, DNAAF19, PAGR1, HP, BCO2, CPT1A, SH3BGRL3, EIF2B2, MMP24, CIMIP7, ARID4A, PRIM1, SETD5, H2BK1, PDCD11, INAFM2, RPL6, RNF103-CHMP3, DDX55, ACTN3, EHBP1L1, NAA25, RBKS, PYCARD, ERI1, GHDC, MON1A, MTMR9, RRP36, GPR3, OPN3, MAP1LC3A, CNIH2, DTNB, TP53INP2, ATP1B2, CELF2, CRYBG2, MOAP1, SF3B3, DCDC2, KIF20B, MED19, EGR1, DCP1A, KPNB1, DHODH, UBR7, GATD1, CSK, MYH7B, WDR43, LEPR, ZNF90, LIN28A, SLX9, RRP12, TRAFD1, ZDHHC24, ZSWIM8, SLC25A39, DNAJB4, EXOC4, RPUSD2, DESI1, A3GALT2, PGF, ELMOD1, ZNHIT6, ZGLP1, IFNA6, CHRNA1, OVOL1, SNAPC3, HS6ST3, SMARCC1, PGAM1, RPL10A, MT1F, CDK5, DNAH1, REEP2, MLLT3, MROH6, HEY2, NDFIP2, ARHGAP32, FOXP2, KIF5A, PAXX, WRN, MUC6, SLC19A1, FHL2, ISCA2, NRBF2, CHST1, NUP210L, RND2, B3GNT4, CTNNA3, POFUT1, POFUT2, NUDT18, NACA, SSRP1, PLCL1, TUSC2, GRIN1, SLC4A1AP, PLEKHM1, CCDC183, MPI, DHX8, KIAA1143, AP2A2, NCOA7, CCDC33, GNAI3, LIN9, BLOC1S2, RAD51, ABRA, SFMBT1, SATB2, EIF1AD, MT1M, TYRO3, NPEPPS, GPR155, NAV1, COMMD7, PSEN2, MFAP3L, KDM3B, VAT1, ITGB3, RGS17, MRPL2, UBAP2L, UCN, IQCF1, GPN2, FAM13B, LY75, CD151, ITGAM, HHLA2, FGL2, PPP3CC, CCDC85A, EGFL7, QARS1, SPDYE18, HMGA2, CRB1, ASGR1, NQO1, ANAPC5, SLC12A3, PPARD, HEXIM2, NEDD4L, GNAI2, CRIP3, CATSPER1, OLFM2, FAM171A2, CENPM, PSD, IL18, ARMH2, ETV1, IP6K1, MAPK3, DZIP3, ARIH2, PIGU, ZNF585A, ELL, NEXN, AGBL3, MOB4, ZNF646, CACNG1, RPS27, PCBP4, GMPPB, CLPSL2, BBOF1, ZC3H11B, AARSD1, RGS12, KAT8, KPNA2, AVIL, POLR3H, REEP1, PPP2R3A, CUX2, GPR62, LHX9, CRLF1, EFHD1, DMRTA2, PABPN1, TTC12, LHX3, KIT, RAB2A, NAA80, TM4SF19, BORCS7, GNAT1, SFXN2, PTGDS, PEX16, SUMO3, ANO9, BCAT2, MAPK8IP1, SLC35F1, MAFA, CABCOCO1, RALGPS2, RPS6KA4, B4GALNT1, MAPKBP1, GON7, CPLX3, IL20RB, KCNK3, ITCH, LRRC25, MAD2L1BP, ENDOV, MYRF, QTRT2, CBX2, PTPN9, ZNF852, OBSL1, NANS, GLYCTK, FNTB, DOC2A, PDE6C, LPAR2, GTPBP2, ZNF688, DENND4B, CRYBA2, KAT5, TMEM151A, PTGFR, BICRAL, SLC22A11, TNNI3K, GLI1, SLC4A10, HCAR1, TNFRSF10B, FGF21, GAP43, SNX15, DRC11L, ARMH4, ALDH1L2, SRRM5, DAGLA, NDUFA13, PLCL2, SLC22A12, CDC27, BCL7B, ZC3H7B, KCNK7, PSMA5, TCEA2, MAU2, RUNX1T1, FUBP1, ZNF420, CCDC9B, GSTM4, CDC42BPA, PUS7, C11orf68, NSRP1, C1orf185, ATG9A, TRAF2, CALHM1, ITPKA, LTBP3, PKD2L2, CD47, MT3, TMEM120B, FBXW12, FAM120A, ZNF660, PBRM1, KCNJ6, VAX1, GNAT2, FCF1, FMNL1, ASXL1, MAP2K1, MMS19, ILF3, GNL3, LARGE2, TTC3, RBM4B, TNFRSF13C, MAPT, SYPL2, SP9, GATAD2B, CYB561D1, EPS15, MAMDC4, ERP29, DDHD1, RBL2, SCAI, CEND1, COQ8A, DNAJC30, STUM, NGEF, TAOK2, MEIOC, MRPL21, MYT1, TP53I3, ZNF35, UCN2, CDCA5, OGFOD2, SCAMP2, POC1A, SLC36A4, NAGLU
Column: mmc1.xlsx-TableS23-Unnamed_1

Genes (132): MRPL33, CYP7B1, MAP2K1, INA, GLT8D1, RPS6KA1, MCC, CGREF1, BPTF, RGS17, YPEL3, ZNF197, TTC12, EFEMP2, VPS37B, BAP1, RNASEH2C, REEP2, MT1E, SLC39A8, AFF3, ZNF501, LACTB, KLHDC8B, SERPING1, TEF, HYAL1, GPX1, KHK, LTBP2, TPM1, NUDC, P4HTM, EHBP1L1, DAG1, PIGV, SLC9B1, NRBP1, TIPIN, NFKB1, CENPE, ZDHHC18, SYTL1, ANKK1, TBX6, LTBP3, DNAJB4, SNX10, PRKCD, REV1, RFT1, IP6K2, WWP2, CSDC2, NICN1, DENND1A, RNF123, FUT8, ALAS1, GNL3, MANBA, C3orf62, PLCL1, MED19, MST1, MAP3K11, TMEM106B, UBA7, CENPW, ADARB1, FUT1, NACA, FIBP, TCTA, RSBN1L, MLXIP, KPNA2, SPHK2, BLK, ZDHHC5, NEK4, PDZRN4, RAB2A, HSPD1, ZNF502, MYRF, ANKS1A, KIF20B, DCAKD, NT5DC2, HERC1, NT5C2, KIAA1143, UBAP2L, PBRM1, COL18A1, THUMPD3, GLYCTK, CFL1, TKT, CLEC18A, NISCH, DALRD3, MAPRE3, GATAD2B, RBM6, NUSAP1, APEH, QRICH1, UBE2D3, PPM1M, HYAL3, FADS1, CISD2, PACS1, SFMBT1, FAM167A, TUBG2, CTSW, RASSF1, SPATA31H1, ZNF445, ANP32B, ARIH2, ATL2, WDR6, SPTB, SF3B2, ITIH4, STAB1, DPYSL5, PRKAR2A
Column: mmc1.xlsx-TableS24-Supplementary_TableS24_Shared_genes_identified_in_4_approaches

Paper: PMC11743124 (part 2 of 2)
